Paper: PMC8924371
Gene lists read by software from the paper's tables and supplementary files (Rummagene). Names were converted to human gene symbols, whatever the organism studied; row order is not kept.

Column: mmc2.xlsx-Sheet1-GENE
Caption: taking a false discovery rate (FDR) of 0.1 (Figure 1F and Table S1 and **S2**)  Table S2: 181 gRNAs significantly enriched in pH 6.6 versus pH 7.4 conditions, related to Figures 1 and 3
Genes (181): POLR1E, DPH1, SKIC8, DDX55, ARMC5, RFT1, UTP4, POLR1H, IMPDH2, DDX59, TXNL4B, EXOSC7, PSMG4, IPO7, PLK4, NOP16, SLC35B1, MYBBP1A, NOL12, EXOSC9, BTAF1, UBA2, ELP6, NDOR1, SHOC2, WDR18, SEC63, MRTO4, COASY, FNTB, METTL3, FARSB, MAK16, LAS1L, ARMC7, NOL8, POT1, PGK1, MTHFD1, NSMCE1, ATXN10, XRN2, TBCB, ELP4, EIF3H, EEF1G, EIF4A1, DIMT1, TSLIG3B, PPIE, RCL1, URB1, AP2M1, RPP14, GEMIN7, EIF3A, THG1L, TEX10, DHX9, ATP2B1, MAD1L1, NAA25, AIRIM, ILF3, CDC123, GTPBP4, RAD51D, STIL, ZNF236, LSG1, RPF2, GLMN, GNB1L, PAICS, DENR, NSMCE3, METTL14, AP2S1, PHB1, POLR1B, RRAGA, ZCCHC7, INTS10, FLCN, NOP9, CENATAC, MMS19, PPP4C, MED15, TMA16, YAE1, WDR83, TPT1, FTSJ3, RPP21, RTCB, NOB1, RPP30, UTP23, XRCC6, DKC1, ZNF622, HEMK2, RACK1, TSEN54, DDX51, CTC1, TADA1, ALG13, MBTPS2, SPOUT1, ROCK2, GMPPB, GNL3L, PTPMT1, C1D, GET3, DPH5, DHX35, STN1, NUDC, RPS19BP1, AFG2A, FBL, EIF3M, ELP3, PDCD11, NLE1, GUK1, GET1, RMP64, TSEN2, TAMM41, NHP2, PCYT1A, DRAP1, MED12, DHX37, PKM, PRMT1, NOL9, PAK1IP1, NOC4L, SHQ1, NOP58, TIMM13, PTDSS1, CHTF8, EXOSC10, DHX33, SMC6, MIMS1, DNAAF10, GMPS, TEN1, POP5, RBBP4, CMTR1, CIAO2B, INO80C, WDR55, WDR73, ALG1, DSCC1, ALDOA, EIF3F, DOLK, RBM19, C18orf21, IMP3, GAPDH, HSPA14, GNL3, TTC4, INTS15, PSMG2, SAE1, ANKRD49, EXOSC1, PFAS, POLR1G
